Paper: PMC5033653 (part 18 of 20)
Gene lists read by software from the paper's tables and supplementary files (Rummagene). Names were converted to human gene symbols, whatever the organism studied; row order is not kept.

Column: NIHMS753666-supplement-2.xlsx-pVA04-GENE_SYMBOLS_CANONICAL
Genes (1575): ZNF750, ABCB1, SCN9A, SBK3, COL11A1, SFTPD, SORCS2, HK2, SELENOO, MUC7, SELP, KRT77, ARHGAP22, GPSM1, HOXB3, FANCA, ALPK2, CCDC12, DISP3, SVEP1, SLC46A3, USH2A, PRKCSH, OR2B2, CCDC177, KRTAP10-10, AJM1, NIT1, CUL4B, NCOR2, TEFM, LIG3, MFHAS1, PPP1R3D, STK26, PRAMEF22, SUPT3H, CDC23, CYP3A7, PCDH20, ZMAT1, MMP20, SV2C, CPAMD8, MMP21, FER1L6, OR4C13, CYP4B1, PRAMEF4, OVOL1, GOLT1A, ARHGEF10L, IFT88, MARCHF10, CDC123, ABCA2, KIF26A, PDIA2, MSH2, ATXN3, TRANK1, CACFD1, NUDT19, OR7A5, PALLD, HLA-DRB1, RPS6KL1, SIX5, CLEC18A, SEMA6D, PLEC, SOX21, NDUFV3, GTF3A, MMP9, TENM4, GCAT, DRD4, SMIM21, SLC16A11, ADGRL1, NAT14, ZNF844, HECTD4, MACO1, LTBP3, MED13L, FGF5, TNFRSF10C, CDK5RAP2, MAGT1, CANT1, SPTY2D1, AIFM3, NLRP14, PEAR1, SPTBN5, SH2D3C, TRNT1, MMEL1, AVL9, OR51A4, NUP93, ENTPD2, CRMP1, SH2B2, MPZL3, CPB1, SMIM3, SPATA31A3, IZUMO2, SEMA4G, TNNI3, FBXO41, PLXNA1, GLIS3, SMARCA2, PLXNB1, TAF7L, FAM186A, C3orf62, ZIC5, KCNK13, FMO4, CENPB, GDNF, NKX2-3, PANK4, BASP1, AKAP6, PRR12, ADA, CST8, FAT1, DQX1, INTS4, FOXJ1, NLRP5, MTCL2, NUP210L, DST, KRT18, DLAT, ITGA9, WIPF3, KLHL29, ATP2B4, DOCK1, MDGA1, PIEZO2, MTNR1B, TRMT13, PLPPR3, AR, LIAT1, GSDMB, POU6F2, CFI, BLTP3A, IGIP, CNTN5, ATP8B3, SLC9A3, SHC1, PCDHGA4, TEPSIN, UMODL1, KCNH2, SPDYE4, R3HDM4, GRK7, DNTT, SBSN, PRR15L, DFFA, SPAST, MAP3K10, LILRA6, GPR42, TBC1D13, PYGO1, BCLAF1, CCDC166, GZMM, MCM3AP, CD101, UNC13B, QRICH2, TEKTIP1, RNF19B, ACOX3, SZT2, TNIP3, RBM6, OSBP2, APC, FIZ1, GOLGA8M, ABCD3, LINS1, KSR1, ZFYVE28, PREX1, DCHS1, HDLBP, ATOH1, RAI1, HRNR, NWD1, GRK5, CACNA1F, PRR23C, GOLGA6L10, GARIN3, VPS37C, ZSWIM5, USP17L2, RBBP8NL, HIRIP3, SCN3A, ZNF417, FADS2, F5, CUL7, ADAMTSL1, ENTPD7, BAZ2B, ZHX3, ZPR1, ENTREP3, OR2T34, HERC6, VTCN1, PCDHB3, SCN5A, ALG13, RESF1, TBC1D3C, FRMD1, ADAM18, GRIN3B, AQP12A, RBFOX2, GOLGA6L6, SLC25A23, CFAP184, MYO18B, RP1L1, ADRA1D, HR, SETD6, CHD9, NUDT18, PGA3, NLE1, SLC26A9, WDR19, RGPD3, RPA3, SYMPK, INHBE, PCNT, COL7A1, SEPSECS, KDM4A, APOB, PSG1, SIPA1, CHRM3, ANKRD2, C17orf100, WASHC5, SKI, CELSR2, TAF1C, PTTG1IP, DHX38, PTPN21, USP29, MRPS9, SPHKAP, KRT71, NUP50, SPAG9, CARMIL3, VPS13B, ARHGEF17, ARAP1, SKA3, AGAP3, CD63, COQ6, FRAT2, SRA1, FOXD4L6, ITGA3, GID4, SLC9A2, KRT78, CACNB1, TRIOBP, WDR70, SLC7A13, GAN, THAP8, CGNL1, CCDC89, RSBN1, IL7R, LRRC49, SYNE2, ACTMAP, ARHGEF18, B3GLCT, KRTAP4-2, PP2D1, CFTR, ATXN2, DNAH17, MMP19, PNPLA3, LPA, NAP1L3, FHIP2A, ITIH5, BRWD1, SCAP, GASK1A, MMP14, DENND2C, WWP2, MICAL2, POLRMT, PILRB, KRTAP5-4, SLC12A1, PDE4DIP, MRPS35, LRRC37A3, BRI3BP, HSPG2, SRPRA, ZAN, DUOXA1, LRP1, KCNC3, FAM20C, LPIN1, RHBDD2, WFIKKN1, SPATA31D1, CLDND1, FAM184A, GTF3C4, LAMA2, GOLGA8H, ONECUT3, PIGQ, ZNF280D, NOMO1, ZNF552, LRP12, CDH10, ZCCHC8, MEX3D, OR7D4, ANKZF1, PCDHGB4, CHRNA3, TACC1, DLC1, MDN1, CARD10, KRT9, KCTD10, HIP1, HELZ2, RNF25, SPTBN4, MYADM, RRP12, CDH15, WDR25, SYNM, TSHZ2, ANAPC2, FOXN3, HOXA10, AMMECR1L, NT5DC2, GPATCH1, SLC22A1, CYP2E1, TXNDC2, HLA-DPB1, CDH5, INPP5F, KLHL28, CORO6, COBL, OPRM1, RUNX3, MRPL21, ADCY4, ALKAL1, GSTM5, RELN, TRAPPC14, SLC29A4, ZNF512B, NCF1, VAX2, DAB2IP, YY1AP1, RIOK1, PLEKHG4, WDFY4, GMIP, RAPGEF4, SLC49A3, MYOM1, NOD2, RPF1, TMC6, CXCR1, CEP170, AGAP6, ADPRHL1, KDM6B, LAMB2, GOLGA6B, PLA2G4D, FAABTP, ZC3H18, CCNP, TPR, NEU4, CFAP46, MAPK3, OTOG, SCNM1, SKIDA1, SUCLG2, AGT, ZFP37, MGRN1, CNTN2, FLG, GALP, MTF1, AVEN, ACAD11, SEC23IP, VCX3A, PLCD4, ITGA1, ASAH1, DHX32, POLK, KIF4B, PFKP, ADCY9, SIRT1, HLA-A, AMY1C, SPINT2, PPP6R1, OR6C70, CUBN, PIK3R5, VASN, OR11H1, COL3A1, ZNF493, ZBED11, ARHGEF40, TMEM132A, ZHX2, MTERF1, KRTAP10-6, NXF3, REXO1, MUC5B, MARCHF8, MACF1, FAM47C, TMPRSS15, DGLUCY, SERPINF2, EXOC6, SERINC1, NFKB2, MAMDC2, MVP, CACHD1, EP400, NLRC5, P2RX7, CHDH, PCDH15, ZNF341, ANKRD61, PANK1, WARS2, TTC16, XRN1, TRAF7, NBPF1, AFF4, TIPIN, HAGH, NOTCH3, APCDD1L, LCE2B, SAA2, RSPH6A, ZNF740, XPO5, RYR3, ADAM29, RBPMS2, PLBD1, LNPEP, SYNGAP1, CCRL2, KRTAP10-12, LRRC37A, PRP4K, GOLGA8Q, SPEN, DYNC2H1, ARHGAP30, CHKB, CLDN23, TRMT9B, ISOC2, ZNF681, PSMD9, MYO15A, PPFIA4, ZNF91, MED25, COL18A1, GDF11, FUCA1, PDPK1, OR4C6, BLVRA, SLC6A16, PHC1, ALB, FBRS, SLC25A20, SDCBP2, TRIM59, UBL4B, ALPG, DGKE, AFAP1, FGF4, ZC3H3, TBP, DBNL, CCDC39, SLC5A9, MUCL3, FMN1, MAP7, AGAP5, ZNF716, VCX, DSCC1, GOLGA8O, KIF25, C11orf24, FAM78B, DRC11, PKD2L1, CNTN6, DCC, GHSR, NID2, ZNF479, ZNF646, SMPD1, SLC12A4, LATS2, FPGT, SLTM, MIB2, HGS, PRAM1, TSPAN10, ATRIP, ANKK1, UGT3A2, VEZF1, TPSD1, DHX37, ALG8, TET2, SLC22A31, FBXO10, CDH24, MSTO1, ZNF208, AK7, ZFP42, SIPA1L2, ZNF541, GDF7, FOXN4, USP43, ZNF37A, MAFA, MS4A15, GNLY, C1S, CNOT6, CREBBP, HSD17B4, ALMS1, C2CD5, TRRAP, APH1B, NSD3, PCF11, TAF3, PRRT4, GBA1, CBX2, PPP2R3B, FLII, WBP11, BRCA1, CPNE7, CES5A, ZGRF1, ZNF154, NOTCH4, PANK2, TAS1R1, LUZP1, CDHR1, LARP7, CEP152, AXIN1, TUBA8, WNT5B, PER3, KIF16B, LY6G6C, NEFH, USP17L18, ETV2, RET, KCTD3, HKDC1, HELQ, MMRN1, RND2, EXOC2, MUC21, AKNA, SNAPC1, THAP7, MRGPRD, HPSE2, GPRIN3, TEAD4, CLCA1, SON, TBC1D2, SLC25A34, GRB14, GPX1, ZSCAN20, RPL5, ASCL1, HLA-DQB1, PNLIPRP1, RRS1, MAD1L1, TCOF1, BPIFB2, PKD1L1, DPYSL4, SLC25A47, SRP68, NBPF20, CNTNAP3B, ENG, USH1C, LRP5, UGT2B17, MYH14, IL12RB2, RFLNB, ATXN1, KMT2C, ZFHX4, SYT15, BDP1, SERPINA3, RPS6KC1, ZC3H12D, TLE6, DAG1, TREX1, ACSM3, BICC1, FAM8A1, RXRB, UNC93B1, GCSAML, TXNDC16, PARVB, RRBP1, SRRM4, TARS1, SPANXC, OR10C1, ADGRV1, PRB2, GGN, CYP24A1, THSD7A, INTS10, IZUMO3, PSORS1C2, ATXN10, ZNF641, KEAP1, EVL, LRRC14, SLC22A16, TIFA, PRSS16, VARS1, P3H3, MADCAM1, OR3A2, MEGF8, TTF2, KRTAP10-1, ULK1, PRODH, RHOU, ATXN7, YLPM1, PRAMEF7, ACY3, CPEB1, SH3RF2, DAAM2, BAIAP2L1, AFDN, CCDC40, LNP1, ADI1, LTF, ARSD, URB2, NDUFS2, TMEM115, SMURF1, ZNF549, KRTAP4-7, TACC3, ZNF205, SLITRK5, POTEF, ZNF846, TCF21, EPHA8, RGL3, VCAN, SPAG17, BTN3A3, METTL17, BMS1, ZNF442, VPS72, SP3, KRTAP5-8, RND1, SLC25A16, PEX5, KRTAP10-7, ZKSCAN3, MUC4, CCDC170, MOK, DCDC2B, DNAH11, ZNRF3, TOP3A, PCDHA3, PIAS3, AKAP13, ANK2, PTPRC, SLC38A4, STK32B, FCGBP, MPO, PABPC3, ADH1B, KDM1B, CDH2, GOLGA8S, FAM194C, FBN3, ARHGAP9, CDH19, OR2T35, SLC4A2, TNFRSF13C, ZNF772, FOXD4L3, MAN1A1, MIEF2, S1PR3, NOB1, ARHGAP35, MN1, PCSK5, PCDHGB1, FH, SFI1, DPEP2, NBEAL2, RERE, HLA-DQA1, ADAMTS2, NAA25, TTLL6, CEBPE, RIMBP3, ZNF217, GATM, EIF5B, COL4A1, FGF1, ADAM33, NEB, NGEF, CEP128, POMC, SEMA6A, PGA5, COL5A3, RPH3AL, HEATR1, CYFIP1, TIMCC, SLC25A28, KDF1, ZNF141, TAF6, RAX, DPY19L4, ABCA3, BRF1, RAD9A, ACSS2, CRYGA, STING1, HAPLN3, BICRA, STK17B, PDZD8, CEACAM5, NUCLEOLIN, SNRNP70, CYB5D1, MUC12, KLHL31, GUCY1A2, FLT4, FASN, JMJD4, FAM151A, TBC1D3, DNAH9, GPC6, ZNF71, MTMR9, ADAMTS20, HAO2, DMRTC2, DTX1, THNSL1, THOP1, ASTN1, LARP4B, ZNF747, BEGAIN, ST14, PITPNM1, CCDC90B, HTT, FAM47A, KCNH8, DENND4B, PTPN23, PCDHA8, METTL21C, NUP210, DRC2, MAGEA8, ARHGEF5, SIGLEC1, ENO3, MUC22, KMT2D, ASPN, WDR81, SRSF12, IRAK3, LRRC47, LARS1, SLC14A2, ZNF57, TRAPPC9, FOXO6, ADAMTS7, POLD1, AXDND1, KRT10, GLYATL3, ARID1B, CD244, ABHD18, INSL4, WNK4, CDR2L, CLP1, HOXA9, PIEZO1, P2RY6, EIF5, ANKRD31, KRTAP9-1, ABCC12, CTAGE8, MAGEC1, KCNK4, PKDREJ, AHNAK, MBOAT4, OIP5, RCC1L, BLVRB, PRAMEF1, CHERP, ZNF682, HHAT, AHNAK2, TMPRSS11E, RCC2, PLD2, IGDCC4, PRDM11, DGKQ, CDHR5, CEP19, CCDC141, CNPPD1, SPEG, IQSEC3, NOC4L, MDC1, POTEJ, ZNF582, HLA-C, OR2W1, ARFGEF2, MYO1H, PACC1, LLGL2, HSPH1, TICAM1, FKBP14, DHX35, NDUFAF5, FRMD3, FUBP3, ZNF729, ITPKC, AGRN, NMT2, LRRC61, CCDC59, OR2A7, ARMCX4, SFSWAP, PLEKHD1, GAREM2, PIP5K1C, PCLO, H3C13, FAT4, COL24A1, LURAP1L, DDX31, PGLYRP2, BAG5, OR8U1, S100A11, PLK4, CLTCL1, TNFRSF11A, DELE1, PCDH12, OGFR, HES6, A2ML1, WSCD1, MGA, IVL, SLFNL1, CDK11B, DNAH10, GLYATL2, FYN, OSBPL6, ANKRA2, CHTF18, RAD54B, SELENOI, SMARCC1, SLC44A4, PRLH, MUC17, PRRC2C, CITED2, DBF4, ATN1, GUCA1C, EHBP1, ITPR1, GAPVD1, OR1S2, DYNC2I1, ANO10, APEX1, LAMA1, PLAU, BST1, OR6B2, SAMM50, ODF2L, ZNF571, MTR, ATPAF2, GAB2, KAT6B, TOR3A, CTRC, TG, TDRD3, PDCD11, KIF27, SCARB2, MFSD6L, CYP2A7, NHSL2, KRT81, MYOM2, OR2T29, ANKS1A, DLEC1, TAS2R3, F12, MPRIP, MEFV, APEH, PRDM15, ACKR2, ABHD4, RYR1, DIDO1, DNAH7, HSF1, KCNQ3, TGM3, KRTAP5-7, TNFRSF10A, HLA-DQA2, ZNF469, SAXO6, VCP, LRTM3, OSBPL5, OR51E1, NCAPG, RASGRP1, IGFLR1, CPED1, ZNF415, BOD1L1, PDZD2, IGF1R, PRAMEF2, CCDC183, PRKRA, LCMT2, FLG2, IGFBP2, MUC6, N4BP2L2, JHY, CLIC6, NBPF15, OBSCN, ARHGEF38, ZNF700, SGSM2, TRIO, IFNA4, EMILIN3, SLC7A8, TUBE1, RYR2, TYRO3, HMCN1, POMGNT1, SPINK1, HAO1, RNF183, SPATA46, POM121C, SORCS3, TOR1AIP1, GLP2R, KIAA0408, GAGE2A, MCM4, HLA-DRB5, GOLGA6C, MCC, BCORL1, TMEM25, CDCA2, MED12L, CPSF2, TOP2A, STRA6, ZDHHC11, MMS22L, CAPN10, IQCN, ATP2C2, CLSTN3, FIBP, MMP17, NBPF10, TRIM64B, TRPM4, RBM44, CSPP1, KIF1A, BRSK2, IL17RE, KIF14, TNFRSF13B, MOV10L1, SH3GL2, CFAP251, CHMP2B, KIAA1614, OLFML3, TPSAB1, TMEM231, KLRB1, SBF1, ZNF90, CHD3, HRC, ANO9, DIAPH1, PRKD1, TTN, FSIP2, PLXNA2, ACSS3, DNAH2, SI, ARHGAP5, IL27, ZNFX1, GBP3, MGAT5, PRAMEF5, RECQL4, ANTXRL, TDG, FOXD4L5, KCNN3, AGAP4, FAM149A, PPP1R12A, ABI1, PEG3, OR52B2, C11orf96, RRP15, LRCH4, SERINC2, EFCC1, SDIM1, FCHSD1, OR4F17, VPS54, LRTM2, GLIS1, PRB4, ATRN, SSC4D, EPS8L3, GPR107, NPAS4, MAML3, KPNA7, DNMBP, CER1, ROBO2, SARM1, ANKRD26, ZNF827, TRAK1, NBAS, NOP9, GAA, FNDC9, CFAP73, MKI67, KRTAP4-11, NOL11, COL5A1, LRRK1, PTER, NPHS1, IL17RA, PRG4, PIGF, DYSF, SACS, SAFB2, EXOC3L1, NBPF4, OPALIN, PRAMEF11, NFKBIB, NEIL1, ANKFN1, SYCP2, ZC3H13, EML5, SHMT1, CCDC190, MAN2B1, CIMAP1D, BAZ1A, RGS11, ATR, WWC2, DSPP, IL17RC, SPPL2A, CYP1A2, ICA1L, MSLN, MUC16, TRPV6, AJAP1, WDR27, HAL, GOLGA6L1, NBEAL1, HECA, GOLGA3, TPD52L2, KCNH6, NRG1, INPP5D, CLIC4, TCHH, KNDC1, GLIPR1L2, CHST11, PLCB3, EPB42, SHANK3, TUBA3D, DCAF8L2, MAML1, GTPBP8, ZNF14, RANBP17, BSN, DEAF1, CORIN, CFAP77, ANKLE1, NPEPPS, PKP4, PCMTD2, NUTM2B, PIM1, HRCT1, ITIH2, ULK4, TRIM43, PGAP6, MAGEA1, ALPK3, SHOX2, STX8, DSG3, LRRC37A2, TTC6, ABCB6, LZTS3, R3HCC1L, WFS1, PHF21B, CYP2D6, NOL4, FAM187A, REV3L, AGMO, DEFA6, INF2, TMCO4, CFAP92, MEAK7, OTOF, CHKA, PTPRN2, ICE1, RIN1, NUP214, SCRIB, ITGA10, DOCK7, DCHS2, FBH1, ERAP2, NIN, ZNF366, ADCY5, ESYT3, DNAAF2, SRSF6, BACH1, PTPRJ, KRTAP1-1, TENT5A, ERICH6, PSKH2, ARMC3, NCKIPSD, HNRNPUL1, DDX11, PHF3, XKR9, SPRN, REEP4, LDHB, CES1, TULP4, POR, AUP1, WNT1, PAPLN, RBMXL3, HEXD, RAB40A, ZNF609, DOCK2, GADD45GIP1, TESMIN, DMRTA2, EYA2, ENGASE, HYDIN, ZNF383, MYH1, SIN3A, KRT86, CHEK1, AFF2, DIAPH3, OR51B5, SLC12A7, CSNK1D, KRTAP4-8, LMBRD1, HERC2, IGSF9, SPEF2, ETV5, ST8SIA6, TRPM5, SLC45A1, GIMAP5, MAS1, CSRP3, DLGAP4, NACAD, MIS18BP1, MUC2, LTBP4, HNRNPDL, CIRSR, PRDM9, TOP2B, VSTM1, OR1F1, EFR3B, MYO3A, APBA1, PRDM12, RANBP3L, KRTAP5-10, HIVEP1, PACRGL, CDK18, KRT76, NUP188, ECEL1, FZD6, SCN10A, FN1, MON1B, MS4A14, POLDIP3, ENTPD1, SGO1, ESRRA, SAMD1, UCHL5, BAIAP3, SUN2, KNSTRN, INTS11, IPO7, PDLIM5, ABCA12, ARMH1, GPR142, ZNF66, PADI3, PCNX1, KRTAP5-1, DNAJC13, TATDN1, BCAP31, CBFA2T3, PTH2R, RAD50, PACS1, CFHR5, ST8SIA4, ACO1, CACNA1A, FAM9A, ABCD2, PLEKHH3, RO60, MSH6, SH3TC1, PRMT2IP, GUCY2D, PCDHGB6, MIGA1, COX6C, FSCB, ALDH18A1, C1orf116, RSPO2, KRT25, HLA-B, MUC8, CSF1, MEP1B, NCAM2, TAL1, PHLDB3, HMX1, HTR3D, RPL14, MYBPC3, SORBS1, ATM, SHC2, POM121, DNAH5, SYNE1, FAM120B, FLNB, CDH13, MCM6, PDE11A, UPK1B, LAMA5, PSG8, TMEM132D, GNRH2, PTCH2, OSGEP, TTC21B, TMEM41A, ARHGAP24, NFATC2, TRMT61B, GEMIN4, UTP6, RGPD4, TSC2, FANK1, HMG20B, POMZP3, MRPL35, LRP2, TMEM247, PDS5A, ABHD17A, MRPS7, KRTAP10-11, HIC2, TMUB1, RGS3, CNOT2, SEC14L3, NIPA2, PCDHA12, RTTN, ERI1, ABCC8, CFAP126, DACH1, L3MBTL1, PCDHA1, MUC19, ASPM, OR1J4, CARD14, CREB3L1, LTBR, GOLGA8T, MCM8, OR13C9, FADS6, C1orf167, KRTAP4-3, GALNT11, GIMAP4, MAGEB10, KMT2E, TMEM128, CPNE2, SLC38A11, CASKIN2, KRTAP5-5, HDAC5, FAAP20, SAMD9, SDHAF1, TJP3, PAPPA2, SLC7A1, COL4A2

Column: NIHMS753666-supplement-2.xlsx-pVA07-GENE_IDS
Genes (1951): RNF170, PNPLA7, CTDSPL, RNASEH2B, PDE4D, CAMKK1, TP53BP1, WNT10B, LILRB4, PITRM1, SPRN, ZNF93, DYNC2LI1, PCNT, ATG7, SLC27A5, ZNF227, SYNE1, VGLL3, KIAA0513, CNTNAP4, B3GNT4, SLC25A21, SDF2L1, SDC3, TNS1, NCAPG, NPY1R, OR13D1, LY6G6C, TBPL2, CCDC198, SFT2D3, SMARCA4, IQSEC3, MUC6, INSL5, APOL1, TRIM71, ECE2, PABPC3, VEPH1, EP400, TYR, ARMC3, C19orf25, FCF1, FAM194C, WDR41, PLCB3, CD248, PRB1, AIPL1, ZNF664, TPO, LNP1, ALMS1, PPP1R9B, FLYWCH1, AVEN, BLZF1, C1orf87, SYCP2, NFATC1, GDF11, ROBO1, ZBED3, RGS12, KRTAP10-5, FBXW5, CHCHD6, FOXK2, ADAMTS2, RFC1, SKOR1, PKD1L1, SLC40A1, ZFP1, FAR2, LRRK2, ARID5A, TRAK1, AGAP5, SLC35H1, SCARA5, SPO11, FAM78A, SFI1, PDGFC, POTEC, ARHGAP20, WEE2, EVL, CIMAP1D, MMP2, DZANK1, NPIPB12, PLIN1, PDCD11, HLA-DQB1, AP5Z1, AMIGO1, DUSP23, DNAAF2, SLC8A2, NCAPG2, FAM76A, IL17RE, PKHD1, LRGUK, TJAP1, DRD4, DUT, ITGA8, TLX3, ADAM8, NOMO1, SMARCA2, WDR53, ANXA3, HROB, PRX, MESP1, PRXL2A, GAS2L1, DNHD1, LSMEM1, AGER, DCHS2, VHL, CIZ1, MCC, LIX1, VSIR, PEG3, RORC, CD274, PRAMEF4, KIF19, C19orf47, SLC20A2, MUS81, MYH8, POLR2A, CHST15, TMEM132B, LLGL1, SLC44A2, PKP2, DENND1A, VPS41, HARBI1, C3orf52, ZNF827, RARS2, ANKRD37, SVEP1, PKN1, ANGPTL6, MTUS2, ITGAE, KALRN, RIN3, KRTAP12-2, CPZ, FOXR1, FREM2, SLC12A7, RGPD3, ATN1, IDH1, NOP2, KRTAP10-2, FLG, FAM47A, FTCD, ZNF469, GRM8, TOP2B, PCDHGA4, ZNF30, TESPA1, C10orf120, CSF3R, AKAP11, MUC7, USF3, RP1L1, NELL2, ZNF620, LRP5, TAS2R5, SLC45A4, MUC3A, YIPF3, FSCN3, SPINK5, CLCN1, PPM1F, AZGP1, TMTC4, ZC3H3, KCTD13, PPP1R1B, GHRHR, CYP2D6, LRAT, EFHB, MTERF1, KCNC3, F3, MAML3, ENDOD1, HMCN1, PAWR, AP1M2, PLAG1, RRBP1, AKAP13, CEP350, PRSS21, NDOR1, DLG2, ZNF106, MOV10L1, TIMCC, MRFAP1L1, TAS2R40, C1QTNF9B, ZNF674, EP300, LZTS1, WDR25, MFGE8, SEMA4G, BTBD6, TUSC3, PYGL, RRP12, ZNF708, WDR4, TMEM41A, MEX3B, PBXIP1, OR5H15, NPHP4, SOX21, PIGT, ZNF175, EIF3A, NID1, MUC19, ROPN1B, RGPD4, PEX14, WDR81, QSOX1, STOX1, ZNF451, TRIP11, PPM1G, SPDYE1, FHAD1, CUL4A, FASN, EEF1D, TLL2, GGT6, ANP32A, IL4R, ROBO4, AGR2, TKT, CLEC18A, CTSZ, KDM7A, SCAF11, KIAA2013, F5, ATAD5, HCN1, NAT10, CNOT1, SHOC1, C8A, PBDC1, PMEPA1, CXXC4, MYH13, ANKRD31, NUP205, SPAG17, ZNF701, UBQLN4, SHANK1, PARVG, RERG, ZNF71, PCK1, SSTR5, TCP11, LRRC37A3, CHTF18, TAS1R2, POU6F2, POU4F2, YLPM1, OTOP2, DIAPH1, HLA-B, CLTCL1, LTBP2, ZIC3, ALPG, ERCC4, SCNN1B, NOD2, MYL3, PTPRO, COL5A2, HAVCR1, TREM1, KCNK15, PPP2R1A, SBF1, STEAP1, ANKRD24, TRAP1, RBM20, JRKL, RIC8B, DAP, CCDC116, FECH, CLEC5A, TTF2, HLA-DRB5, ITGA7, SIVA1, PLBD2, KRT86, TMEM128, KRI1, CCDC88C, ZNF443, MTCL2, SIX1, ZNF880, CCNJ, CLIC3, CNTNAP3B, PCDH12, MUC12, BPTF, DLG5, FGD2, DRC1, PKD2L1, S100A3, PCDHA8, CDON, SOX1, DNAH1, PHAX, APLP1, SLC25A29, ZNF91, KRTAP1-1, PAH, ACKR2, EGFL7, DPEP3, SON, KIAA1614, PCP2, FNDC1, TTF1, VANGL2, DPP8, SLC16A14, RYR3, ANKRD18A, NDUFV3, SP140L, CEP290, SS18L1, MASP1, GNGT1, MROH2B, CEP192, SEC61B, CASKIN1, GLIS2, ABCA12, PNPLA6, IGFN1, ARHGEF40, EVC, MCAM, CLDN23, PTPRQ, ING1, ATXN3, MGAT5B, CISD1, CBS, FOCAD, E2F1, CC2D2A, OR10H4, MEIOSIN, AAR2, NOP14, DDO, MAFA, COL21A1, ESYT2, ZNF333, INTS4, MOGS, C1RL, PARP16, OR6K2, TMEM273, KCNN3, FOXD4L3, NUTM1, SLC25A41, SLC25A36, ATP1A3, HELZ, PCDHA4, LPIN1, KLLN, AFAP1L2, C10orf53, NRG2, NUTM2B, SVOP, UTP18, EVA1C, TMPRSS2, KMT5A, CPOX, METTL16, TFE3, IQGAP2, MOGAT1, TSC22D1, DCBLD2, HOXA5, PCDHGA7, ACR, C19orf18, ERICH1, FLNC, SLC9B1, ARSD, CTBS, UBR4, CCSER2, MAP3K11, TNRC18, SNAPC4, ESRRA, ELFN1, C10orf62, ZNF732, ZNF66, C8orf33, KIT, KASH5, CEL, TRIM64B, INTS1, CHIA, ADAM18, FKBP5, ASPM, ALPK3, C1orf94, CEACAM8, GAN, CARD14, CDH2, RGS1, TMEM54, ZNF793, ERBB2, BMS1, PCDHA9, SEMA3D, PCNX3, ANXA10, ZAN, CHGA, SLC38A10, AFP, D2HGDH, PPP1R14A, USP42, PDXDC1, TLL1, PATJ, PYDC2, OPN3, GP1BA, COL5A1, MTMR2, SRRM2, GDPD2, INF2, DGKZ, APRT, SGCD, ZNF804B, PCSK5, BNIP5, SIPA1L3, ZCCHC2, DENND5B, KCTD2, SEC24B, PER3, ZNF337, PCDHA1, KRTAP10-1, SSTR1, CDK11B, PIGV, FRMD4A, CENPW, ZNF100, PHACTR4, PPP5C, NSUN4, TAS2R31, ADAM21, YJU2, ASNSD1, ICOSLG, PRAM1, LDAH, VWA5B2, GRM2, AFF3, CHRNA4, GAR1, ZIC5, CREBBP, OR5AC2, FOXD4L5, KLC4, DMRTA2, TEC, OXR1, ATG2A, PROCR, CD101, ATAD2, FOXK1, HLA-A, ANKS1A, EPS8L3, OR52W1, PSG9, RNF213, CARS1, CEP85L, KRT10, TRIM23, SLC1A7, DLEC1, UNCX, RTN4, BTN3A3, HHIPL2, HR, NIPA1, TM2D3, CDHR5, KRT18, BTN3A2, TRPC7, LXN, SUOX, NLRP13, TEKT2, CBR3, ARHGAP40, SH2D7, RBFA, MLLT3, ACBD5, ALDH3A2, NLRP10, SAAL1, FAM20C, CALHM1, FOXD3, HRNR, AR, ZFR2, PKD1, FZD2, MRE11, TRIM4, ARHGAP33, CAPRIN2, STOML2, CPVL, CDHR1, ITGB8, CAPNS1, SMARCD1, AP4M1, PRAMEF1, SATL1, RSPH6A, CLINT1, VEGFB, GSDMB, ZNF184, USHBP1, MRTFB, ANKRD26, TAL1, TCERG1, LETM2, PTPRB, DDX49, PRSS55, FASLG, TMEM11, ZNF81, SMLR1, ITGB2, NACA, OR11H1, RSL1D1, RGP1, ATP2A3, FGL1, OTOG, CKM, ZBTB4, PKM, GH2, TPH2, MECR, SLC26A11, KBTBD3, PLXNC1, MYRF, DNAH2, C4A, TXNDC2, IDH3A, VASN, PPP1R15A, RNF207, PSD4, NABP2, OR4F6, SCN4A, LCOR, OR2T3, AEN, TNXB, KLHDC4, NEB, NBEAL1, HLA-DRB1, PDK1, SPAG5, BCAN, OR8A1, FMO2, ADGRG3, ARMH4, ZNF669, ARHGDIB, STAB2, IQCE, MEPCE, TRUB2, FGG, RPL3L, LGALS12, LHPP, SLC2A4RG, LAMA1, SCOC, GPR83, FOXI2, CLEC18B, EXOC3L1, KIAA0232, OLAH, POU6F1, ABCA13, RNF114, MEGF8, LY6E, ITGA3, CACNA1S, ADGRB1, HRCT1, GAB2, IKZF2, C6, HYAL2, RSRP1, CDHR3, NEFH, MUCL3, NUP42, ANKRD11, SORD, GPR84, NPEPPS, MUC17, NLE1, PYCARD, FAM47C, EXO5, TRIM3, SLC5A2, ID4, GTF3A, LRRC53, RDH8, CCDC91, SH3RF3, TDRD5, PPL, DEFB126, VPS11, PDHX, CTTNBP2NL, STARD13, ALDH7A1, TCHH, FLG2, KMT5B, HIRA, NUDT12, WNT10A, COQ8A, PCDHB6, TSPY8, ANO6, ZFHX4, CAMKK2, FBLIM1, FCRL5, GOLGA6C, TACC3, METTL18, ABCG5, CLEC4D, SAMD9L, IQCF3, SDR9C7, MNDA, OTUD1, KRT19, ANKRD36, FCGRT, KRTAP13-1, UBFD1, ADAMTSL3, NRBF2, AKAP9, ANKRD18B, SCNN1D, SRFBP1, MAGI1, SH3TC1, EHMT2, NBAS, ERMP1, RFX1, CAND2, RRP7A, DNAJC6, PCNX1, MGARP, VWA5B1, FLNB, ATRX, PLSCR1, TMEM132D, LAMB1, TRIAP1, POU3F4, GOLGA8N, LMOD1, ITGA6, DOCK2, OR4S1, CRYBB3, ALOX15B, NINJ2, OGFR, ZNF534, ZNF747, TBC1D28, STUB1, ITGAM, SLFN12L, SEZ6L, TYRO3, SYTL4, CHMP1A, TMEM145, CYP2F1, TNS2, KRTAP4-3, SLC26A4, CFAP157, OFD1, GPR150, TNIP3, ZNF141, ACSL6, DACT1, ELOA2, KRTAP5-4, HGFAC, COPZ2, ZNF257, PSG8, XPO6, KCNK6, MED24, ULK2, GALNT6, APOA4, ZNF142, SPATA31E1, FAM8A1, RIOX2, RBM14, BAAT, PPIC, CCDC74B, POU4F1, MYOM1, PRMT3, MYRFL, SPTA1, FGFBP1, CACTIN, ZC3H13, ZNF649, NPAT, ZDHHC8, MT3, HP1BP3, NKX2-8, DBNDD2, ATP12A, TALDO1, HGD, BRD10, PON3, AGAP3, CEACAM6, POLG, CFAP46, WDR87, JMY, APOBEC3B, ZNF716, LMNTD1, ZNF235, NCKAP1L, CELA3B, C20orf202, SSBP4, TSTD2, ERAP2, USP17L17, PFKFB3, DGAT1, NOX1, CARD10, PEX12, FBXO16, CYB561D2, MUC4, SLC71A1, BNC1, TUBGCP6, CDC42EP1, LAMA2, DNAH7, ZXDB, CLEC4M, TBC1D2B, AQP12A, USP35, RTKN2, GPRC5C, FAM186A, ZMYM6, SLC7A6OS, MYH15, BEND7, RUFY3, GARIN1B, MELTF, PI4KA, FAM120B, CCDC177, CNOT2, CARS2, BRD1, S100A9, SPTBN2, PCSK4, ACOT8, PDE6C, DEF8, FTO, ARHGEF28, HEATR3, ELAPOR1, ASCL1, ENPP7, NDUFA6, UBR2, OR4L1, SDR42E2, REEP6, DHX33, NES, OCLN, GPSM1, PEX5, MICU3, PFKFB2, CTSK, TSPY10, WDR83, ASIC4, CELA3A, TLR2, CYP2B6, ZNF571, DEFA5, MAML1, KRT6C, CFAP100, MXRA7, DRC4, AHNAK2, CEP250, ALOX12, KDM4C, FCN1, DGKQ, MTMR8, HRC, KIF26B, RALGAPB, MAP3K21, PIDD1, HEBP2, SGCE, DSG4, KAZALD1, METTL13, KDF1, ANXA5, PRRC2C, FCSK, KYAT1, WRAP73, FRMD4B, ANKRD28, MMADHC, KRTAP5-7, POTEM, SYTL3, NDUFB10, SORBS1, SERPINB8, TRIM22, MGLL, ATP13A3, FAM24A, ELN, ZNF780A, ARMCX4, NKD2, THBS2, BRICD5, BCR, MDH2, TENM4, QSER1, ACP2, ATXN1, KRT79, GSPT1, CALY, SUPT6H, CCDC59, OR6C4, PRDM12, SOX9, CHEK2, MMP20, OR2T2, SPP2, ELMO1, CLCA4, PSMB11, CSF2RA, CBARP, PTPRF, FRK, ZNF283, WFS1, TRPM2, BMP8A, TPK1, SMG7, PCDHB4, MYRIP, QTMAN, PTGER3, ZDHHC11, ERVMER34-1, MBD5, KRTAP10-4, IL36R, REEP4, A3GALT2, KDM8, WDR17, SLC18A1, HYDIN, VPS13C, SP8, LRTM3, AGAP6, PLXNB1, FANCB, WIPF3, SLC22A1, OR2F1, RANBP17, IRX1, NXF1, TMTC1, PRRG2, P2RX7, CUL9, TPSD1, TBC1D9B, CLDND2, PDZK1, ESPNL, PCLO, TERB2, SELENOV, AIRE, PPHLN1, TEPSIN, LRP6, NFYC, PRG4, OR1M1, ZFAT, IRGQ, OR52B2, ARHGAP4, ADD2, ITLN1, POP1, DCHS1, PRKDC, KRT8, NOTCH4, MUC16, MEAK7, DDX60L, GBP5, CHRNB1, FAM90A1, FMN1, NOMO3, AMELY, CALML6, TAF1C, LRRIQ1, IL16, NPBWR2, RAPGEF2, TAS2R42, RGL3, ACOXL, LILRA6, LAMC2, KLC3, MLH3, EFS, ADAM30, TMPRSS11D, TCOF1, POLR1E, APOBR, MRNIP, HEXD, VRTN, MCM8, GLDC, PAGE1, FGD5, SUSD1, KAT2B, TBXAS1, KLHL11, CTAGE15, ZNF559, FAM161B, CDC6, RTCA, SCYL1, FOXD1, IFI16, SKA3, KRT38, WNK1, KLHL30, RETSAT, NUDC, TOPORS, HDGFL2, ZNF155, PMEL, DMBT1, FBN3, MPC2, STK40, LRFN1, FYB2, TECPR1, CYP2A6, PARP1, SHISA7, MROH6, FURIN, LIG4, SLC5A4, SLC4A4, ATCAY, HSPG2, PCDHA11, SPMIP9, SMC4, RBMXL3, CRISPLD2, ZNF284, ZNF37A, COG6, LAMA3, OPN1LW, SOAT1, GPC5, DSPP, ZKSCAN8, CEMIP, ZNF609, SMC2, H2AJ, USP40, DLX6, SRSF4, TIGIT, TBC1D12, PLSCR4, PRB2, CORO1B, GJC3, MYO5A, P3H3, DCAF8L2, ITGAD, CLCN3, FOXO3, VPS13B, LACC1, TBCK, KRT25, GRAMD1C, TTC7A, CCDC150, TAS2R38, MAN1A2, SP3, WWP1, DNAH10, MYH4, PLEKHG4, CEACAM16, MEFV, BPIFB6, ZSWIM4, TARDBP, KRTAP9-8, SHC2, FAT2, MANBA, OR6N1, OR7A17, CRACR2A, TSHZ1, MYBPC1, NBPF6, SH2D3C, PLEKHG4B, FCHO1, RTRAF, NINL, GOLGA8O, TNRC6C, GADL1, KRT78, LAP3, RELB, SLC6A19, ATF7IP, PHGDH, MYO9B, MLXIP, DGKG, CPXM2, TNK2, MBD2, RECQL5, IBTK, SLC9A3, MAZ, HARS2, PROM1, PRDM13, OR9I1, ZNF546, CPSF3, LRRCC1, OR10A3, SPATA19, CCDC175, MAPKBP1, SCUBE2, MYH9, NEDD4, CCDC81, PRKRA, SLC4A8, CDH4, RAI14, FOXL1, REXO4, TTN, ZNF850, SHROOM4, CHAT, PTPN13, PIK3CG, KCNH4, GLP2R, NPIPB15, KLK9, BTNL9, RPL14, PRB4, SLC7A2, POTEE, RTL4, DYSF, SLC35B4, IRF5, DGKA, DDX31, TRIM72, MUC22, VSIG2, SLIRP, PUM2, ZNF541, ARL8B, DNAH14, POLR3A, TRIM42, DSEL, CCDC40, CATSPER2, NPIPB11, SECISBP2, YEATS2, GRID1, HIF1A, USP17L18, TAF4, DDX20, UCK1, CASZ1, RFNG, FAM180B, XPO7, MIEN1, SOX3, SIGLEC1, CLPS, TRIM66, VWDE, MUC5B, RAPGEF1, CLASRP, CD7, MTBP, GPBAR1, ATP8B3, EIF4B, BRWD1, RCN3, RAD54L, LHCGR, AVPR1B, DUSP6, SYNM, FFAR1, GCFC2, MICU2, SMAD4, ANHX, UPK3B, MAN2C1, CCDC88B, MSTN, TMC2, OVCH2, DMGDH, VCL, PMM2, KPRP, EPHA2, MAP4K4, SIRT5, MX2, FAM174A, HLA-DQA1, HTR3D, PLA2G4E, HAUS6, MYO1A, TPM4, COL20A1, IFIT2, PLEKHG5, BCAR3, OTOA, MRPS23, RAI1, MAGEC1, FAT4, FOXE1, ZNF814, CDC14A, METTL24, XAB2, NSUN7, FOXN4, HTR3E, LRRFIP1, GOLGA8A, CTDSP2, OR51A4, PRR23D1, KANSL1L, IGSF9B, ADAMTS14, MICAL3, IGFBPL1, EFEMP2, PYGM, RBFOX2, SLIT2, ITPKB, TMPRSS12, PCM1, OCIAD2, SLC46A3, PTPRZ1, CKAP4, TRIOBP, POLK, ZNF618, SLC4A11, ZC3H4, PIGP, ASPN, WNK4, KRT15, CEP104, FSTL4, DENND10, GPRC6A, CNR2, SLCO4C1, RPRD2, MON1A, PCDHB2, PLA2R1, CEP164, PARP14, SLC44A4, VPS13A, SART1, ATP13A5, PLIN4, FANCC, KISS1R, CEP55, EIF3L, PCDHA13, AZU1, MLKL, MACF1, DRD1, SSRP1, CSMD3, AFF2, RCAN3, SLC3A1, AFF4, BAZ1A, ESF1, RNF19B, CNTNAP3, KIF13B, HMX3, PRDM2, UBXN1, KRTAP5-10, SULT1C3, FNBP4, FREM3, ZNF790, TRMT11, BPIFA2, CFAP96, ZDHHC5, SYNPO, RUSC2, KLHL20, SPATS2, MYO9A, DNAH11, PRDM9, MIGA2, OR5H2, GFY, KRTAP4-8, BRD4, TNFAIP1, ALPI, WDFY4, GOLGA8S, LRRC37A, CRISP2, ZNF560, BRI3BP, OR2A4, UNC119B, SLC36A2, GSDMC, LRRC37A2, OR4F17, ZNF804A, KRT73, XPNPEP3, ADAMTS18, ANPEP, PCDHGA11, CNKSR1, ZNF540, SFMBT2, ARHGEF5, TMX4, MEIS3, MCF2L, SELENBP1, TRIM73, DACT2, OR2H1, SPTBN5, LRRC17, UTRN, EIF2AK4, SYNE2, SIMC1, TEX15, ARHGEF12, GPC1, IFT122, SEPTIN6, OR56B4, GLP1R, MANSC4, GGN, PPP1R26, SETD1B, TRABD2B, HOMER2, GSDME, ANKRD10, FRMPD1, PSMD8, PABPC1L, ARRDC1, ARHGEF4, CPEB2, GLT1D1, OBSL1, CCR9, HTRA3, NCOR2, CLCA2, PRPF40B, NOP9, SP110, SAFB, KMT2C, GPX1, PLIN5, WNT6, MAT2B, TUBA8, TBP, CIITA, ITGA4, BRD2, NUTM2D, CFAP300, OBSCN, SLC38A6, RIMKLB, NPIPB5, RFLNB, ANKLE1, DOCK5, IL11, GARIN4, SCAF4, LRP1B, ZFHX3, FARSA, SAMD1, ZNF543, SALL4, CD163, EPHA8, MAB21L4, LAMA5, PPP2R5C, PLA2G4C, OR6B1, ZNF550, ASXL2, RIN2, KTN1, CUX2, ASB15, HLCS, KRTAP10-6, DAOA, NUP210, ENDOV, EYS, POMGNT1, PLBD1, ANO10, HIF3A, TM9SF2, MSMO1, A2ML1, PTX4, WDR36, PSMB9, BRCA1, AACS, DNAH17, HAGHL, PNN, TRAF3IP2, FMO5, BMAL2, CCAR2, MICALL2, POU2F1, ZBED6, FBXO44, AK2, VSIG10L, ATP2B2, RREB1, DDX42, GMPPB, TRAFD1, KRTAP4-7, KRTAP9-1, IRAG1, TRMT2A, NBPF1, PTCHD3, SEMA7A, SPATA2L, IRF2, OR5I1, SEC16A, SKIDA1, PTTG1IP, MAD1L1, PCCA, CST1, COMMD4, PPME1, FCN2, NOTCH1, DOK7, TOR1AIP1, PILRB, OXA1L, SYBU, CELF5, APEH, NUAK2, PRAMEF2, VARS1, NUDT16, CMYA5, CHD8, ZNF730, SPOCK2, MGAT5, MDN1, NAALADL1, SERPINF1, ATP8A2, ZSCAN29, CNOT12, CFHR2, OR4K13, KLK15, SPEM1, RPS6KB2, BRINP3, ZFPM2, TPBG, FOXO6, CYP4B1, PIK3C2G, SENP5, TOM1, ASXL3, ZDHHC19, DTNB, ATAD3B, GZMB, APOB, CNTN4, SLC33A2, OR51F2, QTRT2, SLC1A6, AIMP2, SLC6A11, TRAF2, DOCK8, KRTAP5-5, NRAP, CTRB1, ATRAID, FTMT, TMBIM6, RNF44, OR2T35, ACTMAP, HABP2, DSG3, IFI30, CCDC154, FAT1, OR5B3, CACNA2D2, SHANK3, NKPD1, NYAP2, SEMA4B, SLCO1A2, CFAP43, GPD1, RELT, ARHGAP5, ECEL1, C22orf15, SMIM43, ABCC4, TNFRSF8, AAAS, RASA2, SHISA4, NUBPL, ADARB2, SCN1A, LTN1, SEMA3E, CYP4A22, KRTAP5-1, TRIM56, ALKBH3, REEP2, OR2T34, SLAIN1, MGAM, DDX51, ARVCF, USPL1, RAPGEF6, SRRM5, NFKBIB, MADCAM1, MYOM3, INSYN2A, OR5P3, COL6A1, FAM53A, VIPR2, GPR137, ASPH, CDYL2, FAM216A, MATN4, SPATA20, TBC1D5, LAMA4, RUMY4, REXO1, ATP13A2, C6orf132, MAGI3, NEFM, GPR39, TMEM186, TAPBP, MMP11, KCNJ12, ZSWIM1, PGK2, ZNF629, VIL1, SMYD3, USP32, CAPS2, HTT, PPRC1, LMO7, MAG, PLCXD1, ALG13, TUBB8B, RGS14, ZNF587, BTBD2, MCHR1, GOLGA8T, ADAM28, HRG, CDH19, TPRX1, RFPL4AL1, ZNF205, TMCO4, UMODL1, PTPRN2, CNTF, PEX26, AP1G2, SLC2A4, TCF20, USH2A, ADGRG4, MRPS34, ARHGAP27, CCDC178, MX1, BIRC6, NUP160, UBA7, VWA3A, STAT4, SCEL, FADS6, FSCB, LIAT1, DENND2C, GRM1, IL12RB1, ERBB4, ADPRH, NUDT19, DGKH, ATXN7, PDZRN4, SSH3, SLC51A, EIF3B, LYST, ZFYVE19, VSX1, ZNF578, NUPR2, NIPSNAP3B, CRNKL1, MDC1, SDK2, SLC22A25, SVIL, PEAK3, GALNT11, DSG2, PPP1R3A, APBA3, GOLGA8H, TPSAB1, USP34, PLEKHH1, ALS2, OR8U1, COIL, PRUNE2, PSD2, PTPN14, CANT1, PENK, TENT5A, CARMIL3, MUC21, FAAP20, EVI5, ACTBL2, ZNF721, PCDHB3, KMT2E, MRPL52, MCU, PTPRG, MTTP, SLC29A2, NFATC2, KIAA0825, LILRA2, NRXN1, DYNC2I1, HEXA, KRTAP6-3, ZNF302, HAUS8, ST6GAL2, GAGE2A, FMO3, TRIP13, IFIT3, DKK4, CREM, TEAD4, CLBA1, DAAM2, CGN, CILP, CAPN14, COL6A3, ANO9, CHD3, ESX1, ZNF181, SRSF12, MYH3, KNDC1, VWF, ATP5F1D, TPPP2, LRRC45, WASF2, SARM1, FBXO32, DCLK1, CCDC71, AP4S1, MLH1, CNBD1, CHRD, PMPCA, AHNAK, ABCB1, VSIG4, LOX, CFTR, GRIA4, HIC2, COL6A5, ST18, NAV1, RBM25, RNF40, ABI3BP, PDLIM5, ADCY8, DLC1, CELSR1, OTULIN, ZNF236, FUT3, DHRS12, TTC21B, WHAMM, ITGB1, SPHKAP, EVPL, CORO1A, THOC1, DDX24, KRT77, ZNF878, KMT2B, PIK3R5, STK24, NCAPH, TMF1, SIGLEC14, SMG1, C16orf89, NTRK3, GOLGA8Q, CSHL1
